Paper: PMC3951210
Source: Rummagene, which extracts columns of genes from supplementary tables. Genes are given as human symbols even where the study used another organism, and not in the table's order.

Column: v1.xml-Table_5-Gene_ID
Genes (15): SLC7A9 MYH9 SHROOM3 NAT8 DACH1 DAB2 UBE2Q2 SLC6A13 SLC34A1 CPS1 GCKR PRKAG2 ALMS1 ATXN2 SLC22A2
